Paper: PMC8092118
Gene lists read by software from the paper's tables and supplementary files (Rummagene). Names were converted to human gene symbols, whatever the organism studied; row order is not kept.

Column: fonc-11-658636.nxml--Target
Caption: resistance in several human cancer cells via the CRISPR/Cas9 gene-editing tool is demonstrated in **Table 9**  Pre-clinical studies employing CRISPR/Cas9 to recognize the role of various genes in response to 5-FU treatmentMUC5ACSNHG15CYSLTR1COMPBAG3LINC01021FoxO3Acd44v6GSDMEDDIT4ASXL1EBV DNATP53GPRC5auPAR
Genes (8): ASXL1, BAG3, COMP, CYSLTR1, DDIT4, GSDME, MUC5AC, TP53
